Paper: PMC7404154
Gene lists read by software from the paper's tables and supplementary files (Rummagene). Names were converted to human gene symbols, whatever the organism studied; row order is not kept.

Column: ADVS-7-1902931-s005.xlsx-Samd_YAP_targets-Unnamed_26
Caption: Supporting Information  Click here for additional data file
Genes (20): ALCAM, CHN2, CKAP4, COBLL1, COL1A2, DSEL, DTNBP1, EFHD1, FGF2, GPRIN3, IGFBP7, LDLRAD3, PDE8B, PEBP1, PGD, PIK3R3, QPCT, SOX5, TMEM45A, WWP2
